Paper: PMC11213010
Source: Rummagene, which extracts columns of genes from supplementary tables. Genes are given as human symbols even where the study used another organism, and not in the table's order.

Column: media-1.pdf-4-gene
Genes (26): ATXN7L3 CBFB ETS1 FOXK1 FOXP1 GATA3 HIVEP2 IL2RA IRF1 IRF2 IRF4 JAK3 KLF2 KMT2A MBD2 MED12 MYB PRDM1 PTEN RELA RXRB STAT5A STAT5B TNFAIP3 YY1 ZNF217
